Paper: PMC10346528
Gene lists read by software from the paper's tables and supplementary files (Rummagene). Names were converted to human gene symbols, whatever the organism studied; row order is not kept.

Column: plants-12-02490.pdf-1-Unnamed_0
Genes (7): GPANK1, C6orf47, CLIC1, BAG6, MSH5, PRB3, WHR1
